Paper: PMC12067254
Source: Rummagene, which extracts columns of genes from supplementary tables. Genes are given as human symbols even where the study used another organism, and not in the table's order.

Column: pnas.2427091122.sapp.pdf-5-Unnamed_2
Genes (22): ATP5PF BAG6 C2 C3 C4A C5 C6 C6orf47 CLIC1 CYRIB F10 F11 F12 F7 F8 F9 GPANK1 KRT1 KRT3 KRT4 KRT5 PRB3
